Paper: PMC6458383
Source: Rummagene, which extracts columns of genes from supplementary tables. Genes are given as human symbols even where the study used another organism, and not in the table's order.

Column: rsos181095.nxml--gene_name_predicted
Caption: two spanned two very short adjacent edges. In Catarrhini, there was one significant burst (**table 1**)  Bursts of evolution in proteins of the Baikal gammarids and CatarrhiniDNAJC11MRPL22NOP16MRPS25AKR1PKR
Genes (5): DNAJC11, EIF2AK2, MRPL22, MRPS25, NOP16
